Paper: PMC12040929
Gene lists read by software from the paper's tables and supplementary files (Rummagene). Names were converted to human gene symbols, whatever the organism studied; row order is not kept.

Column: fphar-16-1564127.nxml-TABLE_5-Target_genes
Genes (23): AKT1, CAV1, CCND1, CDKN1A, CDKN1B, CXCL8, EGFR, ERBB2, FOS, HGF, HRAS, IL10, IL6, KRAS, MAPK1, MET, MYC, PIK3CA, PPARG, SMAD3, SP1, SRC, TP53

Column: fphar-16-1564127.nxml-TABLE_5-Target_genes_1
Genes (23): ATM, BAX, BCL2, BDKRB2, CTLA4, CXCL12, FAS, GCG, HLA-B, HLA-DQA1, IL1B, LEPR, MMP1, MMP2, MTOR, NOTCH1, PTEN, PTGS2, RET, SCTR, TNF, VEGFA, VIP

Column: fphar-16-1564127.nxml-TABLE_5-Target_genes_2
Genes (24): C11orf65, CCKBR, CEL, CNR1, CPA2, CRP, HLA-DRB1, HNF1B, HTR2A, IFNG, IKZF1, KCNJ11, LPL, MEN1, MPO, NEUROD1, PAX4, PLA2G1B, PLG, POLD1, STK11, TLR4, TRPV1, XDH

Column: DataSheet1.docx-7-Target_genes
Genes (35): AKT1, ATM, BAX, BCL2, BDKRB2, C11orf65, CAV1, CCKBR, CCND1, CDKN1A, CDKN1B, CEL, CNR1, CPA2, CRP, CTLA4, CXCL12, CXCL8, EGFR, ERBB2, FAS, FOS, GCG, HGF, HLA-B, HLA-DQA1, HLA-DRB1, HNF1B, HRAS, HTR2A, IFNG, IKZF1, IL10, IL1B, IL6

Column: DataSheet1.docx-7-Target_genes_1
Genes (35): KCNJ11, KRAS, LEPR, LPL, MAPK1, MEN1, MET, MMP1, MMP2, MPO, MTOR, MYC, NEUROD1, NOTCH1, PAX4, PIK3CA, PLA2G1B, PLG, POLD1, PPARG, PTEN, PTGS2, RET, SCTR, SMAD3, SP1, SRC, STK11, TLR4, TNF, TP53, TRPV1, VEGFA, VIP, XDH
